Paper: PMC6693357
Gene lists read by software from the paper's tables and supplementary files (Rummagene). Names were converted to human gene symbols, whatever the organism studied; row order is not kept.

Column: fimmu-10-01877.nxml--Antigen
Caption: stained on ice for 30 min with combinations of test- (0.25 μg per antibody) (**Table 1**)  Antibodies used for flow cytometric stainingCD45CD14CD3CD19CD56CD16HLA-DRCD69
Genes (5): CD14, CD19, CD69, NCAM1, PTPRC
